Paper: PMC6694630 (part 7 of 7)
Source: Rummagene, which extracts columns of genes from supplementary tables. Genes are given as human symbols even where the study used another organism, and not in the table's order.

Column: 13287_2019_1370_MOESM9_ESM.xlsx-P0-P4-Gene_Symbol
Genes (965): ESAM MGST2 APCDD1L PFKP GALNT12 GLI2 SLC4A7 IGSF10 RIPOR2 PLOD2 RIPK3 ABCA6 WWC2 HPGDS SOS1 APAF1 ISM1 PLCB4 MME FCER1G EFNA5 GLIS3 ITGB3 PAG1 CCN5 SRGN MS4A7 BCL2A1 CPA3 SNX9 EPB41L4A CYP7B1 LGI2 AQP1 BEND6 PRKG2 SIX4 ZFP69B RETREG1 CCNA2 ICAM1 CD200R1 IL33 HCK MYCT1 PAMR1 DYSF HLA-DRB1 FZD4 LCP1 RAMP2 ALDH1A1 IL6ST ZNF671 F2RL2 ABCA1 ATP1B1 RRM1 ADH1B EMCN HLA-DPA1 LILRB5 COL15A1 ALOX5AP SACK1G JUP ZNF704 TMEM140 PALM HS2ST1 STING1 ABCA10 CPZ SEMA7A CFL2 APBB1IP CDK15 TLR8 ATP2B4 FGF10 LPXN CKS2 SIRPB1 MYCBP2 CDH5 GTF2E1 GBP4 ULBP1 PTGER4 NID2 CD200 MT1G LVRN CLYBL VSTM4 CD34 CYRIA PMAIP1 STMN2 CCNB2 NRG1 RARRES1 CPM MS4A4A MET AIF1 KIF20B TOX DSP HLA-DRA HLA-DQA2 HLA-DRB3 EEPD1 DARS2 TLR1 SLC43A3 ASPM SCUBE3 NEK7 PDK4 LMOD1 TARBP1 ANGPTL2 WNK4 CMC2 TGFBR2 RFX2 SPP1 IFITM1 NUSAP1 NFXL1 EPG5 CPA4 RNF13 FAM20A BCAT1 STON2 SLC38A4 UBL3 GALNT16 TMEM45A INHBA EDNRB SDC1 TPRG1 OSMR SPARCL1 GAS1 PRG4 SEMA4A XPNPEP2 ITGA9 JPT1 LBP MERTK HNMT PLIN2 BST2 G2E3 ANOS1 GPR180 CYP27A1 STARD4 LGALSL PAM C5AR1 CD14 MELK GPR183 BIN2 ECT2 SCG2 ALDH1B1 STIL MGAT4A MPEG1 MS4A6A FZD1 TMPO PCDHB15 GALNT13 CDH13 EMILIN2 NET1 TRAF3IP2 HAS2 C1orf162 SMPDL3A PON3 CD163L1 MARCHF3 CYTL1 GRN LTBP1 CFD ECM2 SEMA6B GNB4 CD37 CD86 PLXNA4 BORA GPSM2 CTSL TMEM37 IL13RA2 CMA1 SOD2 APOD EPHB6 ITGA8 PSMD2 TNFSF10 TPM1 FCGR2A CENPN GPR34 F11R MAOA IRF2 MTSS2 JAG1 PDGFD PCED1A PLA2G7 GFRA1 F2R DAPK1 KLHL4 CD28 GUCY1B1 REV3L GPC3 EPSTI1 ST8SIA4 ARHGEF3 STOM VIT ENPP2 PREX2 WNT2 ADGRL4 CSF1 OSBPL6 EPHB2 PPP1R3C ARHGAP20 AOX1 CD74 PIK3AP1 KIF20A SYNGR2 CXCL16 SLC35F6 CENPV SLC12A7 MITF TTYH2 ADAMTS1 ZFP36L2 FMOD PODN CRYAB AADAT MAF PTGER3 ATP6V0D2 CDO1 FPR3 IL15RA IFIT2 PCDHB4 ANLN SPATA25 CXCL8 EZR FOXM1 H2AZ1 PLEKHG1 CLEC7A FYB1 BMAL2 SCARA5 PUS7L PLAAT3 CYGB ADGRL1 TPX2 PLA2G5 COL4A1 PCDHB14 RCAN3 GDF5 MT1F SYNE2 CREG1 BMP4 ENPP4 KDELR3 TSLIG3A ATP8B4 SLC2A1 IL1R1 MELTF SOD3 ARMCX4 RAP1GDS1 PLSCR4 GLDN ABI3BP ANP32E NTN4 CD4 KCNH1 SPAG11B CCR1 RNASE6 GAA C2 PFN2 PTPRC CPVL COL10A1 GALNT5 IFIT3 ZNF215 LAYN DOCK5 PTGES PCDHB16 ACKR4 LRRC25 ARRB2 ADGRG6 MEST TSEN15 CBLB CCL13 RXFP1 MTURN DSG2 FST NETO1 MCTS2 MARK1 NPL RSPO3 SLC19A3 ADAMTS7 ZNF385A SNX18 ZNF280D SERTAD4 PPBP BRIP1 IFNGR1 PRELP PDGFRL CSGALNACT1 MBOAT2 FMO1 CXCL9 HACD1 EFEMP1 GMNN ABCA9 TM4SF18 SEMA3C LOXL4 LAPTM5 TPSB2 IFI6 P4HA3 PIK3CG DTNA CAP2 CHRDL1 FGF7 SANBR NTRK2 CXCL12 DIPK2B LRRN4CL FILIP1 ADM SERPING1 MYBL2 PLPPR4 PDIA4 KIF11 CD84 GPC4 TINAGL1 RAB39A SLF1 TP53I3 NT5DC2 GLRB SKA2 SPON1 ATP10A CES1 CDC50B SOCS3 FERMT1 TNFRSF1B ADCY3 ABCC3 AVPR1A CD53 OAS2 AMOT IRF8 NCKAP1L CMKLR1 TCF7L1 SNX10 CELF2 CLU ACSL1 ENPP1 MN1 CRIP1 APCDD1 CAPN6 EYA1 TSPAN11 LY75 CAPN3 CCN2 ECSCR TRPC4 CTSS TNFSF13 LRRC15 BTK TNFRSF14 TOP2A SLC35F2 ST6GALNAC2 CPED1 UCP2 TMEM176B OSR2 CFH NUAK1 RNASEH2A C18orf54 TBC1D8 PDE10A PRXL2C GGT5 BAIAP2L1 SLC27A2 FAM20C TSC22D2 SEC61G FBLN1 PALLD CYP19A1 SPRY1 PPP2R3A PDGFC SLC9A7 USP53 C1QTNF1 TSPAN13 IGFBP4 BCL6B MRPL35 H2AC14 KREMEN1 OSBPL3 ADAMTS5 PLEKHA2 BNC1 C1QB DAPK2 CCDC34 PLPP3 FLT1 TENM2 NUCKS1 DOCK10 SAMHD1 ENG INTS13 GAB2 BMPER PRR11 ZDHHC15 PDE1B TENM3 TLR3 PLBD1 SYNE3 ADAP2 CEBPA F13A1 CLIC6 ENPEP RIPOR3 SSR3 SLC2A5 DACT1 ACKR1 PRC1 SNRPA PCDH18 DIAPH3 ANG MAOB FNDC1 INPP4B HOMER1 RASD1 CPXM1 PTPN6 PPARG TYROBP OSR1 TMEM35B FCMR FRAS1 CARD6 SMYD3 PRSS12 UBE2T ZCCHC2 SLC11A1 ANKRD29 OMG SLC4A4 PPME1 TCEA3 SNTA1 TANGO6 PRUNE2 JHY BMP2 GLI1 AUH ITGA7 BUB1 HSPA13 CCL8 DEPP1 MT1X TMEM176A DOCK2 CASS4 COL8A1 C1QA CYBB PTH1R TREM1 PRPS1 EBF1 ABLIM1 PCSK5 HOXB5 MDK SLC39A8 SLIT3 CCND2 PCBP3 PLXDC1 HSD17B11 SLC6A15 SVIL HUNK PPL HS3ST3A1 FGF5 MATN3 PNPLA2 RASGRP1 H3C8 ZNF229 CDK5 KNL1 CABLES1 ZNF280B VCAM1 CTSF EXOSC8 TNXB CSF2RA SKIL NMI LDLR FGF2 STX1B TNFAIP6 KCNA1 ELN NDNF SYNPO2 HSD11B1 MGP SMS CHI3L1 GUCY1A1 KIF18A TGFBR3 PHTF2 DDAH1 PLD3 TC2N A2M STEAP2 NCF4 CD36 ELAPOR2 PRKCA MYH11 C1S NDC80 GIMAP7 CXCR4 SLCO2B1 RNF130 SGCD CADM3 SLC40A1 SIPA1L2 LIFR DGKI LOXL2 PKIG BMPR1B PSPH APLN CACNB4 PLXNC1 C1orf115 VWF ADGRF5 IL18 DTD1 DLX3 HPD CLIC2 TNFAIP2 TRAM1 EPHX1 AK5 CFB ZCCHC24 ITGBL1 TMTC1 CHL1 KDSR KYNU SKP2 FUCA1 MLLT11 CAMK4 KIT B3GALT2 SORBS1 NPC2 FBN2 IFIH1 UCHL1 IGSF6 FOLR2 TREM2 TMEM86A FOXD1 GLIPR2 SPDL1 POGLUT2 ABCC2 STAB1 TSPAN15 ARHGAP6 FMN2 PRRX2 ALPK2 NOTCH3 AOC3 C3 PLAAT4 CSRP2 KPNA2 LY86 ZNF727 GLYATL2 GDF6 TANC2 ZNF320 STEAP4 PCDH9 FGD5 CCN4 FAM174B ANTXR2 FAXDC2 LACC1 PLEK SERPINB3 SVEP1 TENM4 FRMPD4 SNED1 CH25H CDCA7L OR7C1 CTHRC1 RAB39B NPR3 UCK2 TRIM6 ZNF154 THBD COL21A1 GCH1 SSX2IP ATP9A APOC1 NEDD4L EZH2 PDE4DIP CAMK1D PTGFR LRRK2 OLFML1 C1QC LRRN3 SPAG5 AQP9 CLEC2B EGFL6 SELENOP DLGAP5 NCAM2 FZD2 SLC37A2 TFPI KCNJ15 PLPP4 KCNK2 SLAMF7 CD163 ULBP3 CFAP69 PDE3A SIPA1L1 RAB3B TGFBI KDR LPCAT3 LOXL3 ITIH5 MXRA5 TPCN1 CENPF MX2 FHOD3 HTRA3 FABP4 HERC3 EVI2B NRN1 COL4A2 SMC4 LONRF3 CEMIP TMT1A PLN IFI30 TM4SF1 SGCG KCND3 SULF1 MSR1 PM20D2 ARHGAP42 MICAL2 PLVAP TNFRSF11B IL10RA ARID5A EHD3 SDK1 STC2 ETV1 GDF15 ZNF423 MRC1 INSYN2B LILRB3 LRRC17 FMO2 GPRIN3 SERPINB9 FGL2 PTPN14 ACE IGFBP3 IGF2BP3 WNT5A FXYD1 PCDHB6 NEO1 ITGB8 FRMD6 PTPRG CDH2 LYZ PGM5 MAN1C1 APOE LCP2 SHC2 RALGDS IGF2R PLTP NTM TMEM150C SLC27A3 AOAH PECAM1 PKIA ADCYAP1R1 SFRP2 FOXL1 GPRC5B SCN8A SECTM1 ARHGAP26 POSTN F3 BTG2 GPNMB KIF23 OLFML2B MT1M COL11A1 OLFM2 DRAM1 CD180 GMFG DCLK1 DZIP3 CRIM1 RNASE1 PILRA IL33R CCDC69 PTGIS MTPN ACP5 EPAS1 FTSJ1 ANO4 NETO2 SLIT2 DCLK2 OAS1 IL18R1 CD93 COL14A1 CTPS1 CD68 DAB1 GPX3 HOXB2 LPCAT2 MYO1F ELMO1 ASPA HMGA2 MAP3K5 EMB METTL24 TRANK1 GHR SCG5 ANGPT2 IGFBP6 C1RL HLA-DRB4 MYLIP CENPE ITGAX ELOVL4 SLC16A10 EVI2A SLC43A2 PRG2 IQGAP2 C1R BIRC5 CTSD SFRP4 SLCO3A1 SV2A NAIP CYP1B1 SPIN4 S100A9 RUBCNL PCSK1 CHN1 SLC7A8 SRPX TMEM171 PMP22 FBLN2 YPEL2 LYN GNG11 CYB5A DCBLD1 LGALS9B CDON ITGAM SLC30A1 ITGB2 PLPP1 IGF2BP1 LITAF ABCA8 BCL2 TRAPPC3L MMD LYVE1 PTX3 CCL2 P2RX7 PDCD4 POPDC3 TEK REPS2 EPDR1 ARHGAP28 MMP16 LILRA6 DRP2 HLA-DQA1 PCDHB3 GPAM SUSD2 C1orf21 NCF2 CXCL14 ACTBL2 SMOC2 IGF1 PLA2G2A CD209 CCDC102B VSIG4 CSF1R PDGFRA MAP1B POLR3G TNFRSF9 PLEK2 PCOLCE2 LGALS9 ADGRD1 DCUN1D5

Column: 13287_2019_1370_MOESM9_ESM.xlsx-P0-P5-Gene_Symbol
Genes (1065): UBE2T GPAM CELF2 CLIC6 FOXL1 MASP1 CENPV SERPINB9 LRRN4CL FILIP1 CDCA7L FBLN2 AUH GMFG CARD6 FERMT1 CENPO SEL1L3 CEBPA COL10A1 MMP16 LGALS9B TLR1 EBF1 PLTP G0S2 NEK2 GINM1 PLXNA4 SPATA6 RRM1 PDGFC PDE3A SELENBP1 FKBP14 OMG GPR85 OLFM2 GINS2 SPRY1 C1RL PDGFRL LBP LOXL3 EHD3 CCND2 CCNB1 ITGA9 TGFBI DUSP6 SLIT3 MACIR MXRA5 OSBPL6 VAT1L SLC27A3 NCAPG LMNB1 TRAPPC3L GPRC5B AIF1 PPP1R3C KIF2C OAS1 H3C8 SUCNR1 FZD6 SLC43A3 BRIP1 RUMY3 BNC1 P4HA3 CSRP2 ACSL5 MAF ADH1B TNFAIP6 MOSPD2 C2CD3 ESCO2 FXYD1 ATP9A TSHZ2 CXCL14 LRRC25 GEM ACSS3 MT1M GNG11 CYRIA ALDH1B1 ADCYAP1R1 LRRK2 SOCS3 FYN DCBLD1 NUAK1 F13A1 RIPOR3 RFX2 ACSL1 SEMA7A SSR3 SVEP1 MGP EPHB2 F11R MATN3 PCSK5 SKP2 PGM5 CPM RSPO3 RRM2 CXCL8 CCR1 CLU TTYH2 GLIPR2 STING1 CFD IGFBP4 PALLD CYP7B1 FGF10 IL6ST LRRC15 SSTR1 EFEMP1 LMO3 ENPP5 PLAAT4 PLA2G2A OSR1 H1-5 HLA-DQA2 RNASE1 NCF4 LRRC32 KCNH1 PPBP JUP LOXL4 RASGRP1 TRPC4 FABP4 TYROBP MARCHF3 MAN1C1 ACTBL2 BMP4 TOM1L1 HLA-DPB1 RAP1GDS1 GLS HLA-DRB1 KIF20A DONSON LILRB5 COL14A1 CLIC2 MEST MTPN LITAF FGF5 SOS1 BOLA3 FAM20C STAB1 PLXNC1 PALM TNMD LTBP1 DDAH1 HS6ST1 MYCT1 FIBCD1 C1orf162 CYTL1 BHLHE41 BCL2 ENPP4 AVPR1A UCK2 PAG1 AURKA CD74 SIPA1L1 RCAN3 SYK FAM13B MERTK AQP9 INPP4B CDC25B TYMS NFIL3 MYOCD RNF130 GDF5 ZNF215 SCN9A PRSS12 SKIL IFI30 HAVCR2 SSX2IP SLC30A1 MTHFD1 MMD TLR3 SLC19A3 EYA1 PTPN14 LY75-CD302 ANLN CD4 RDH10 CTSL TRIP13 SFRP4 PCDH18 SMYD3 TSPAN11 LCP2 CSRP1 PPP2R3A NAMPT ZNF704 WWC2 COL8A1 LRRC17 CEP97 MT1X FOSB OXCT1 ENG ZFP36 RIPK3 GBP4 PCDHB6 CENPI HLA-DPA1 ANKRD6 ARHGAP6 PLAAT3 CCN2 MPP4 PALS1 PCDHB4 HK2 IGSF10 SFMBT2 CADM3 PIK3AP1 PCDHB2 NETO1 TOP2A FRMD5 COL4A2 PCDHB5 PON3 NR1D1 LPXN ZWILCH HLA-DQA1 LAMA4 P2RX7 SERPING1 TMTC1 FZD2 ASPA ACKR4 PBK TSEN15 TOX FGD5 ZNF727 HUNK FOXO1 CKAP2 ANTXR2 LAPTM5 TMEM255A CES1 PUS7L FRMPD4 DAPK1 IFITM1 DAB1 TBC1D8 PLEKHG1 FMN1 PTGER3 UBA6 LOXL2 PFKFB3 KIF11 KNL1 ALPK2 SLC8A1 CDK15 CDC50B DKK1 DOCK5 PITX2 ANP32E FNDC1 SNX9 POSTN CDC20 CD163 ZNF280D MT1F LYZ CD84 COL15A1 SMPDL3A FCGR2A GUCY1A1 PAMR1 TINAGL1 SLC6A15 QPCT ELN ARHGAP28 CYP19A1 ZNF229 TGFB3 GDNF CD36 DCLK1 LYVE1 FLOT1 DCLK2 MRGPRF C1QC IL33 DARS2 DYSF KREMEN1 MYH2 GPC3 PLBD1 EVI2B G2E3 CCNA2 SLC40A1 GALNT13 PLIN2 FPR3 FBLN1 OSMR TSC22D2 KCNA1 SLC39A8 TENM3 OPCML CEMIP BLID SNED1 ITGA7 TENM2 KIF20B SYNGR2 DOCK2 SECTM1 FHOD3 SYNE2 FGD6 RAB3B SLIT2 TGFBR3 CYP4V2 TMEM171 KNTC1 MAD2L1 MTSS2 ARHGAP11A NUSAP1 PTGIS MS4A6A DCBLD2 ABLIM1 EZR SACS DEPDC1B EFNB1 SUGCT DEPDC1 ITGA2 INHBA TMEM45A GAB2 PCDH9 TMEM176A DIAPH3 PSMD2 NT5DC2 GHR CFH COL4A1 FCER1G SGCG FAXDC2 CD68 LYN RARRES1 CSF1R DNAJB4 CRYAB FRMD6 KRTAP2-3 KYNU MT1A SLC9A9 STX1B ARID5A SPON1 SFRP2 CCL13 PLK1 NAV3 DACT1 GPR183 NALCN CHN1 NTRK2 ZDHHC14 TICRR SOD3 ADGRL4 TM4SF18 DSP CNTN1 GPX3 ADRA2A OGN THSD4 CAMK1D CSGALNACT1 CDH13 APCDD1L LILRB3 SCUBE3 OLFML2B KDM7A NETO2 KRTAP1-5 VCAM1 HLX ABCA10 CMC2 PRKCA ADAM19 PRG4 TNFSF10 PDCD4 SMC4 PRKG2 GLRB CD37 SRPX TNFRSF1B JPT1 RAB39A AMOT FANCB TK1 SLC2A5 RETREG1 ADCY3 VIT EGFL6 MYCBP2 MOXD1 CLEC7A SLC38A4 MET C3 IL10RA TLCD1 DGKI RAMP2 SLC25A27 GFRA1 NCAM2 BCL6B POLR3G CENPF NXN SCG2 A2M SNTA1 MAFB PCSK1 CAP2 NTN4 ARHGAP11B TNXB NOTCH3 PKIG SOD2 ENPEP HNMT ARHGAP42 HOXB5 PCDHB3 C5AR1 PPIAL4A ADAMTS7 AK5 ITGBL1 CLYBL FGL2 PMP22 SLC27A2 MX2 CPA4 VSIG4 CXCR4 KDELR3 PPL LPCAT3 SIPA1L2 RNASE6 GDF6 ZNF154 DIRAS3 PM20D2 CD209 FMOD SYNPO2 HPGDS ADGRL1 GRAMD2B ENPP1 SLF1 GPC4 CHRDL1 ADAMTS10 GLIS3 GSTM5 ADGRF5 PRXL2A STOM HCK SEMA6B EVI2A COL11A1 SELENOP TMEM237 ARMH4 H2AZ1 CPXM2 LIMS3 WNT5A CLEC2B APLN IL33R NMI TM6SF1 C1R TLR4 ATP1B1 FMO1 NTM LIG3 PFKP PDK4 CYP1B1 ULBP3 PLXDC1 ATP10A CD86 ITIH5 KIF23 SLCO3A1 SLC2A1 OLFML1 PCDHB15 CFL2 LMOD1 ARHGAP20 F3 SLC43A2 SLAMF6 MARK1 SCN8A MT1G TMEM150C KIF18A CCL8 SLC11A1 PTPRF HELLS LRRN3 GDPD5 CYB5A ADAMTS6 MITF TMT1A FCGRT MKI67 AOC3 DEPP1 ADGRG6 HLA-DRB4 ROR1 CDKN2C BMP2 SGO1 EPAS1 H2AC17 APOD SKA3 IFI6 MCM8 STIL GPSM2 ETV1 ERCC6L PFN2 TRHDE GMNN CAPN6 GALNT5 ADAMTS15 PTGFR BTK HS3ST3A1 F2RL2 ZDHHC15 ITGAX IGFL3 CDO1 WNK4 FNBP1 TNK1 DOK6 MGAT4A SERTAD4 LCP1 TJP2 FAM20A APBB1IP SLC8B1 MAOA SLC4A4 CD163L1 H2AC7 OSBPL3 ABCA9 CPVL NEIL3 GLYATL2 GDF15 TSLIG3A RPGRIP1L LSP1 ALPL TENM4 SPP1 THBD IGF2R PMAIP1 PLA2G5 SIRPA RNF13 C7 CFAP69 ECT2 TNFAIP2 PLVAP CBLB CCDC69 ELMO1 ATP6V0D2 CAPN3 PRG2 PDPN CD53 SLC35F6 SKA1 TBC1D8B CPED1 ABCA6 SPIN4 MAP3K8 LCTL HSD11B1 RASD1 C1S KCND3 TNFRSF11B EMB PRR15 TFPI ITGB8 CTHRC1 MS4A7 GJC1 SULF2 CXCL16 IGSF6 CDK1 ATP2B4 FTSJ1 FOXD1 IL6R CKAP2L EDNRB ELAPOR2 MX1 PLA2G7 CEP19 MANSC1 ACE IGF2BP3 MELK MED13L ZBTB18 TPCN1 EMILIN2 SYDE2 NAIP MRC1 CREG1 AOX1 BUB1 ZFP36L2 TEK KPNA2 CPA3 FUCA1 LACC1 PCDHB16 CTSS NPC1 BMAL2 TPRG1 DAPK2 ADAMTS1 PLSCR4 CCNB2 FBN2 C2 TMPO APOL3 CDC42EP3 SEMA3C APCDD1 SNX18 RIPOR2 HLA-DRA MICAL2 ASPM PCED1A PTPRG GALNT16 RUBCNL ANGPT2 FYB1 CXCL12 EEPD1 ABI3BP MELTF PRC1 TRANK1 PDGFD NID1 PRRX2 GGT5 SAMTOR SACK1D NUF2 NCF2 IGFBP3 ANKRD29 HOXB2 PRPS1 SIX4 TREM1 TFB1M ARRB2 INSYN2B KIF14 MSI2 FGF2 SDC1 HOXB3 SHCBP1 KDR PCDHB14 IFIT3 TREM2 ARHGAP26 PLEK2 TMEM140 PLCB4 CSF2RA GLDN CYGB STEAP2 HAS1 CDA ALDH1A1 DTYMK PLD3 HAS2 NDNF SLCO2B1 MN1 SCARA5 ENPP2 ECM2 NFXL1 CDH2 TSPAN13 CRIM1 DCN DBF4 MLLT11 NEDD4L SPC24 LAYN PRUNE2 H1-0 SLC16A10 PLPP3 COL21A1 IL18 LGALS9 PRXL2C GALNT12 HACD1 CTSF PTPRC ATP8B4 COG6 PLOD2 LGI2 MYL3 SPAG5 CFB DSC2 CD34 PODN FGF7 NRG1 CENPK FZD1 MS4A4A FST POGLUT2 IL15RA FMO4 SPDL1 APAF1 TSPAN15 VSTM4 HTRA3 PTX3 BTG2 ZNF280B PRICKLE4 IL1R1 SEC23B TC2N SOBP SUSD2 NPC2 TNIP3 DZIP3 ORC6 SLC37A1 LY86 NEDD4 TANC2 PCOLCE2 CD28 BAIAP2L1 ADAMTS5 CDH5 MSR1 SPARCL1 B3GALT2 PLEK TRAF3IP2 MYH9 NCKAP1L SGCD GPR180 PTH1R DIPK2B SEMA4A KCNK2 GPR34 EPHX1 REPS2 METTL24 IL18R1 DLGAP5 SLC9A7 APOE NPL PTGS2 OSR2 TTLL7 LACTB IGF2BP1 SH2D4A SLC37A2 LPCAT2 CDON SVIL PARP12 TMEM176B CEP55 PRELP ID4 RNF24 SLC35F2 DOCK10 CHL1 GCH1 CD14 CD180 GUCY1B1 ZCCHC24 PPARG F2R CCN4 IQGAP2 XPNPEP2 ECSCR BCL2A1 FMN2 APOLD1 ENOX1 ZNF385A SHC2 KMT2C ITGA4 JAG1 STARD4 CIP2A UBL3 SMS TRIM59 KCNJ15 TPX2 AOAH MPEG1 CACNB4 EPDR1 APOC1 NEK7 PILRA SULF1 KIT EPB41L4A DTNA KDSR GTSE1 CENPE CABLES1 IFIH1 NID2 AADAT ITGA8 FRAS1 EMCN C18orf54 CDCA7 PDE10A PDGFRA HERC3 PLPP1 C15orf61 MBOAT1 MBNL3 TTK PCDH7 MYH11 JCAD CTSD TPM1 NBPF19 BIRC5 CENPN MEDAG CYBB C1QB PPME1 HLA-DRB3 FAM174B SPRY2 EZH2 FMO2 FMNL1 EPSTI1 GNB4 MBOAT2 CYP27A1 PECAM1 C1QA SLC7A8 CD93 EPG5 SAMHD1 ITGAM IL34 POPDC3 UCHL1 GTF2E1 N4BP2L1 ZFP69B STEAP4 ZCCHC2 WNT2 RARRES2 CCN5 NCOA1 GGH SYNE3 ADM SERPINB3 CSF1 GPNMB DRP2 GBP2 DSG2 CMKLR1 HS2ST1 TNFSF13 BST2 IGF1 NET1 MAP3K5 ABCA1 CKS2 YME1L1 PDE4DIP REV3L ISM1 CCDC102B ENTPD1 INSR PTGES CPXM1 ABCA8 PDE1B MYLIP S100A9 PLPP4 SMOC2 CHI3L1 NDC80 RXFP1 EFNA5 CASS4 ANGPTL2 ADGRD1 LDLR

Column: 13287_2019_1370_MOESM4_ESM.xlsx-P1-P2-Gene_Symbol
Caption: that of the previous passage (P1 vs P0, P2 vs P1, P3 vs P2, P**4**)  Up- and downregulated gene list for ASCs expanded in FBS between subsequent passages. Complete list of up- and downregulated genes for FBS-ASCs between subsequent passages (P0 - P1, P1 - P2, P2 - P3, P3 - P4, P4 - P5). This data relates to Fig. 2a. (XLSX 88 kb)
Genes (882): PITPNC1 MMP9 MAGED4B IFIT1 PAPPA2 MS4A6A LRRC17 DCHS1 FMOD STAB1 IGFBP6 CSF1R TMEM150C MEST PIK3AP1 PLTP EDNRB HLA-DRB1 HLA-B RNF144A P2RX7 IVNS1ABP CCR1 EGR1 KIRREL3 ZNF608 POLR2L ITPRID2 NIPA1 ITGBL1 MILR1 KRT14 S100A9 CCL2 SLC37A2 GMFG PLXDC1 JAKMIP2 LRRN4CL C3orf80 FBLN7 CD82 INTS6L IFI30 INSYN2B ALOX5 HAPLN1 CCL8 PDE1A HES1 NTN4 TNFRSF1B MOXD1 KRTAP1-5 LITAF NALCN RNASE6 PLCE1 PELI1 SYPL2 ITGB3 CXCL16 PAG1 C1QA PTH1R MERTK PTPRC FAM20B ATP10D CADPS2 LZTS1 CDH10 FGD5 RASGEF1B PREX1 CREB3L1 CRISPLD2 ANO4 TMEM178B MGLL RCAN2 CCDC102B COBLL1 PKP2 ADAMTS4 SERPINB2 TRPC4 SULF1 TWIST2 GLIS3 PRXL2A EVI2B TMEM176B FPR1 TIPE1 LGI2 APOD MRC1 GCA HAS2 SERPINA1 GPC6 DOCK5 SCD NPL LRRC8D PTGDR MARCHF1 PLEKHG1 GALNT15 CDH1 SERPINF1 ANKRD30B DOCK2 SLAMF7 ANKRD1 COL5A2 NCF4 NID2 DOCK4 ATP6V0D2 DGKI CXCL3 SVEP1 PRSS12 TBC1D2 PCDHB15 SLAMF8 GREM2 UXS1 RASL10B HTR2B IFI44L HLA-DPB1 WSB1 SLAMF6 ETS1 AGTR1 LRRN3 FGF9 ADAMTS9 TNFAIP6 IL2RG RRAGD EDIL3 ENPEP JAM2 ELMO1 MX2 SEMA3D BLNK PTGIS HAVCR2 CPM MYH11 SLCO2B1 CLEC5A CD68 KIAA0040 ITPR3 H3C8 TREM2 F11R ALPK2 HBEGF ALDH7A1 USP53 FOXD1 BAMBI SCN8A KDM7A MME SPOCD1 HERC3 HLA-DRA KRTAP20-1 ITIH5 TYROBP ANXA3 NAMPT TRIM58 HACD1 SLC7A8 PALMD IL10 CDCA7L PDLIM1 PKP4 IL1A PTPRB ZNF154 APOE IQGAP2 VAT1L F2RL2 CTSS IFI44 WNT5A SDK1 SIGLEC7 LAMA4 C5orf46 IL2RA SORBS1 ARHGAP25 TTYH2 ENO2 ARG2 EPHA4 MYH2 MRTFB ANGPTL2 CNTNAP1 NT5E GRK3 IGSF6 GATM NSF LRRC25 MCAM QPRT GADD45B SOCS3 S100A13 TRIB2 ADAMTSL1 MMD BCL6 ACTA2 RARRES2 FCGR1A OSBPL8 COL6A1 SCG2 ESAM C1QC LILRB5 PI16 CRLF1 TLR1 CRIM1 MXRA5 HLA-DMB FAM180A PRKAA2 ECT2 H1-4 PLN LY86 CCND1 ELOVL6 GYG1 NES NOTCH3 PCBP3 KLF8 PARM1 ACKR1 CCL13 LMOD1 MEDAG SIGLEC11 RHOJ GAREM1 PRELP CASS4 CD14 FIBIN CYTL1 STS TNC TENM2 COMP HLA-DQA1 EMCN ATP2B1 DAW1 GABBR1 PPL STK26 SLC9A7 HSPA9 PLAUR TSPAN15 DST PRICKLE1 RASGRF2 VEPH1 PLVAP SPP1 KCNK6 COL6A2 BNC1 WNT2 RGS7BP DSC2 SMURF2 MPEG1 MSC EHBP1 TANGO6 NDFIP2 NPAS2 B3GALT2 ERBB3 TMEM176A ST3GAL5 ITGA1 SPRY1 ZNF93 NRK SFRP2 SAMTOR IL3RA GUCY1B1 CD83 SLC22A3 HR CYP2U1 GLRB FRMPD4 DIPK2B AARD BHLHE40 LILRA6 MKX PPP1R3C IL20RA ECSCR CENPN SNAI1 SUSD2 CXCL14 AEBP1 KPNA2 LIPG TNFSF10 DEPTOR RNASE1 MYH15 LIF TET1 S100A4 CD163 HSPA1B PARP8 PHC1 KRT18 AHNAK2 KDELR3 TRAF5 PHACTR2 BCL2 ARHGEF26 CLEC1A PCDHB12 SERPINE2 ITGB8 CLIC6 KIF13B APOC1 RIMS1 FRRS1 COXFA4L2 PDE3A SEMA6B ITPKB TENM3 NAIP HSPB6 PIK3CG ECM2 POLH LYZ PTAFR SYK ANGPT2 DPP4 MID1 KRTAP5-4 CD109 COL5A3 CXCR4 CYBB ARSK FERMT3 IGSF21 CYP7B1 NT5DC2 DAB1 CLEC7A CITED2 PRKCA KCNE4 BDNF ADIRF GUCY1A1 BMP6 AGPAT4 GXYLT2 WAS SPMIP4 OAS2 JADE1 SLC29A1 STK32B ACP5 CLCN5 ARHGAP29 SNX10 ARRB2 CD209 SAMD9 ADAP2 FOXP2 OGN CLIC2 MYO1F SDC4 KCNJ2 PKNOX2 EPHB2 TLR2 NLRP10 RNF122 VAMP8 RASSF2 AQP9 CD28 BCHE GPC3 FGF5 GNA15 KIF21B FLG ROS1 ALCAM RASGRP3 NALF1 SSTR1 CD200R1 CCL3L3 FMO1 COL3A1 LACC1 EGFL6 RAMP2 PIM1 CD180 HSD11B2 IRF2BP2 NOX4 LYN LOXL4 PRICKLE2 ALOX5AP GALNT5 CD40 POTED SULF2 PDK3 HIBADH AVPR1A DPYSL4 FAM25A ZNF229 IL10RA ADAM19 SLC12A6 FMN2 RIPOR2 CTNNAL1 ADAMTS2 TJP2 FOLR2 JADE2 SKP2 CD4 SLC1A1 SBSPON GFRA1 RASA4 KRTAP2-3 ANKRD37 FHL3 MDK CPA3 SIGLEC1 LYVE1 NRROS NETO2 CD93 BIN2 FUCA1 CD22 CD163L1 RNF152 MYOZ2 HEATR5A MAB21L1 PLXNC1 SEMA5A RASGRP1 CPED1 DLL4 DNM1 KLF10 CCL5 SFRP1 CD86 SAMD12 COL14A1 CXCL5 CORO2B MS4A7 PECAM1 TEAD2 TPSB2 AFAP1 LGALS9B PTPN6 PLEK TNFRSF11B BCL2A1 CHST1 NR3C2 DSEL ENC1 ERCC6 SLC11A1 AP1S3 HLA-DQB1 KCNK2 NKIRAS1 CD300LF EVI5 GPRC5A IL18BP HEY2 NIPAL3 COL4A1 TTPA GPR84 PLBD1 VASH1 HEPH CAVIN2 FZD3 EFNB1 MBOAT1 ARSI MMP13 VSIG4 MMP3 RSPO3 ITGA6 SPON1 HNMT NFATC2 PTGER4 SDS IFITM1 HLA-C ATP8B1 SIGLEC9 SLC18B1 DSP CXCL8 MSR1 MGAT4A CNKSR2 SLC1A3 FBN2 JUP TRNP1 GPRIN3 NCKAP5 MET SIRPB1 DYSF MPP1 PMEPA1 IRF8 ZSWIM4 COX7A1 SUCNR1 PLEKHG2 RALGPS2 GGT1 TREM1 GREM1 CDH13 FCER1G C1orf162 CD59 NAALADL2 SEMA7A TDO2 CADM3 AIF1 XAF1 APCDD1 PDE1B PTPRN TSPAN18 CPNE2 KCTD16 C1orf53 SMN1 DOCK11 EZR CYP2S1 KRT34 ETHE1 WEE1 CKAP2 FZD6 GRAMD2B ADAMTS1 PRKX SPTAN1 ITM2C ADAMDEC1 THEMIS2 GAMT HERC6 VWF RAB3B NBPF20 VASN HSD17B14 NCF2 TGFB1I1 FCGR2A LCP2 CDH5 OXTR SYT15 HLA-DQA2 CSF2RA SLC38A4 GPNMB SPOCK1 EPG5 C5AR1 CCL4L2 RFLNB MAGED4 ADD3 FYB1 TGFB3 ADGRG6 TMEM86A NCKAP1L EPB41L4A CES1 ITGAM PREX2 MYBL1 ABCA1 PTGS2 FPR3 GHR GLRX HMOX1 NEK7 THSD4 PTPRQ C11orf87 HSPB7 LILRB3 FNIP2 SELENOP ATXN1 MS4A4A INPP5D A2M ARHGAP23 BMP2 BMP4 SERPING1 IL1RAPL2 UCP2 KCNMA1 SMIM3 VEGFA ARHGAP42 RAB42 DNMBP BST1 ROR1 AOC3 RRAS2 CCL4 GBP4 CLMN CD74 CCNA2 FGF11 SRPX2 EMP1 TEK ADI1 CMKLR1 NTRK3 HOXA11 SLC14A1 KYNU PDLIM7 HLA-A TIAM2 HEYL UPP1 GBP1 MMP1 DDIT4 ITGAX SNX25 TM4SF18 OSBPL3 SCFD2 NMT2 CCL11 ADAM10 ST8SIA4 SPARCL1 PDZRN3 TINAGL1 BEND6 LURAP1L BMPER HCK HPGDS MARK1 SLC7A14 NPY1R TNS3 KCNMB1 CAPN6 GPR34 TNXB HLA-DMA SHTN1 INHBE BEND5 BCL6B COL6A3 PDE1C ASAP2 KDR C1QB TGFB1 TMEM119 TMEM171 HLA-DPA1 DOK5 CHL1 PTPRE NTF3 THBS4 MANSC1 ITGA4 MGARP BMP1 MCTP1 CNKSR3 RASD1 SLC4A4 CPVL EDNRA CALCRL CPA4 LAPTM5 PCDHB4 ANOS1 ADAMTS5 PLA2G7 CD53 CLDN1 UCHL1 GAS7 GIPC2 OLFML2B CTHRC1 HLA-DRB3 ALPL EPSTI1 CYRIA PLAU KRT19 IGFBP5 TSPAN2 CYYR1 ALDOC PILRA TNFSF13 DCSTAMP NPY4R GPR4 NR1D1 SMO PAPSS2 LHX8 GALNT16 SLC16A10 KIAA1549L ITGA5 SLC7A2 SMOC2 CLSTN2 PDK4 HMCN1 HLA-F C3AR1 SEMA3C CPEB1 DUSP6 STEAP2 KIF26B APLN CD84 ASPM CEP95 ADGRD1 IL33R CLEC3B NLGN1 RNASE2 IL18R1 CDY2A DIAPH3 PLEKHH2 PPBP GAS6 FAABTP DKK2 LGALS9 LCP1 GPRC5B FGF10 OPCML COPZ2 HS3ST2 CDH6 RABGEF1 AVPI1 RGS1 CH25H FOXL1 LIMCH1 FOSB ACVR2A QSOX1 NPR3 OLFM2 SAT1 HLA-DRB4 GPR183 CD37 PRR15 SCN9A DYNC2H1 PLPP1 BCL3 SOX4 SEZ6L2 RUNX2 GIMAP4 CYP27A1 INAFM1 GGT5 SYTL2 CELA3A EPGN ESCO2 MMP12 TSPAN13 DMD DKK1 IFIT3 MAFB IGF1

Column: 13287_2019_1370_MOESM4_ESM.xlsx-P2-P3-Gene_Symbol
Genes (35): FGF16 HLA-DRB1 LRRC17 TLR3 OR8U1 PRR11 HSPB7 TNFSF10 ID3 IL1A KRT83 TYROBP ADAMTSL5 LYZ VXN COMP SPAG11B LIME1 HLA-DRB3 SRPX MPEG1 KRTAP20-1 SMR3A COLEC12 OXTR XPNPEP2 HLA-DRA SFR1 CLIC3 LAPTM5 CRLF1 OMD GCC2 AIF1 VIT
